Paper: PMC3991130
Gene lists read by software from the paper's tables and supplementary files (Rummagene). Names were converted to human gene symbols, whatever the organism studied; row order is not kept.

Column: v1.xml-Table_1-Gene
Genes (8): ATRX, BRAF, CDKN2A, H3-3A, IDH1, NF1, PTEN, TP53

Column: v1.xml-Table_2-Gene
Genes (5): CDKN2A, HOXB5, ITIH2, NF2, PLA2G5

Column: v1.xml-Table_3-Gene
Genes (6): CDKN2A, EPB41L3, MMP9, NF2, TIMP1, VHL
